Gene lists read by software from the paper's tables and supplementary files (Rummagene). Names were converted to human gene symbols, whatever the organism studied; row order is not kept.

Genes (5): CDH22, CDH4, NOVA2, NPTX2, SYT9
Column: 41467_2019_13394_MOESM7_ESM.xlsx-Fig_S3-Unnamed_2

Genes (9): ALDH1A2, CDH22, CDH23, CDH4, CRMP1, NOVA2, NPTX2, SYT9, YTHDC1
Column: 41467_2019_13394_MOESM7_ESM.xlsx-Fig_S4-Unnamed_2

Paper: PMC6884549
